Paper: PMC5335613
Gene lists read by software from the paper's tables and supplementary files (Rummagene). Names were converted to human gene symbols, whatever the organism studied; row order is not kept.

Column: srep43787-s2.xls-Quantitative_Protein_Summary-Gene
Caption: Supplementary Dataset 2
Genes (1625): VDAC3, STBD1, APOL2, ALDH1B1, HNRNPUL2, LRPPRC, SERBP1, HNRNPL, SUMF2, CD14, SYNPO2, NCKAP1, CLIC4, SPR, RAB35, NMT1, H6PD, CD151, DARS1, PYGL, STT3A, RAB18, PSMD9, PDCD5, DBN1, PFAS, ACLY, TOM1, FKBP3, H4C1, RDH11, MAT2B, HSP90B1, ACTR1A, FCGRT, ACACA, COPB1, SLMAP, YKT6, DDI2, DNM1L, APOD, UBA6, RAN, UBE2N, CA1, DECR1, TGM2, RPL9, MYL6, SLC44A2, FLOT2, HSPA12A, MARCKS, IQGAP1, TPM1, CCT8, ATP6V1D, SAA1, GPT2, PSMA5, RRAS2, PDLIM1, PAK2, AKR1C2, FLNC, SLC25A3, SLC1A5, PGM3, CPT2, CRIP2, GRB2, SERPINB9, NDUFB7, ARF5, PPM1F, NCLN, STMN1, PPP3CA, PDXK, MAOB, SNX12, SLC25A24, GSS, NUMA1, TTR, RTN1, CD248, ACADSB, RPL17, APBB1IP, NHLRC2, GGT5, UTRN, DHRS7, GLO1, EML2, ACADVL, PPP2R2A, CMPK1, CALD1, RAB14, GNAI2, CA2, GPX1, ITIH2, PSMC1, PAICS, NAPRT, SLC25A20, RPL23, ETFA, SNX2, SEPTIN11, CD81, ARPC5, NAMPT, GMPS, RHOA, NACA, COPS2, SRSF1, MYLK, PRDX2, HMOX2, IGFBP7, ADH1B, HBA1, NME3, FTL, PSAP, ACSS2, DPP3, TMED9, AK3, SERPINF1, NDUFB8, TFRC, ACADS, STAT1, ATP6V1H, RRBP1, ECHDC3, MAPK1, FN1, ABHD14B, PRKRA, FBN1, RPS28, CTSZ, POGLUT3, DYNC1H1, RPS11, KRT10, THY1, PSMB7, SH3BGRL, ACP1, CBR3, TXNRD1, RAB8A, MB, SDHC, KHSRP, AGPS, RAB2A, TJP1, PGLS, GORASP2, FLNA, HNRNPF, CA4, PSMB2, DPYSL2, RNPEP, ACAT2, ACACB, GNAO1, SYNCRIP, RAB8B, CTTN, COX5B, RNASE1, C1QC, CYRIB, TARS1, CRYAB, CACYBP, HSPA8, EIF4A2, QDPR, GSTM2, MPST, ESYT2, TKFC, RPL29, PGM5, GMPR2, SUCLG2, A2M, LRPAP1, CAB39, NAE1, EIF3D, APOL1, PEX19, RAB7A, ETFB, NID2, EIF3M, BIN1, SULT1A1, CFI, PALLD, RUVBL1, SUCLA2, ANXA5, SPON1, PSMA6, CTSA, SQOR, ITIH4, ATP5PO, LIPE, MCCC1, UQCRFS1, AIP, EHD2, TYMP, PGM1, STAT3, HPX, SERPINA6, PRKAR2A, GSPT1, PSMC2, DBI, LANCL1, PALMD, BGN, LAMC1, PITRM1, NPM1, SRL, PRSS1, ROCK1, HNRNPA2B1, ENO1, SNCA, ECHDC1, PNPLA2, ATP1A2, MTARC2, SCRN1, RPS13, CSTB, TAGLN2, ATP5F1A, MT-CO2, VAPB, RPS27A, TST, MTCH2, SEC31A, BSG, NRAS, RPL12, HEBP2, COLGALT1, ENOPH1, ME2, SERPINA4, NUCKS1, RPS21, PDIA6, HNRNPA1, ADH1C, ATP1B3, TSNAX, ESYT1, KLKB1, PRXL2A, ITGAM, EZR, ARHGAP1, ARPC2, KANK2, BLVRA, SCRN2, PHYKPL, C1RL, EIF3H, COQ9, MTARC1, ACAA1, LDHB, ACAT1, ALDH2, RBBP7, PSMD10, VWF, CHCHD3, GART, THYN1, COL4A1, FBLN1, ENO2, NEK9, ATIC, PGRMC2, APCS, CAMK1, PDAP1, GNS, ACADL, PRKCSH, CBR1, CCDC22, TCOF1, NSFL1C, ECPAS, VDAC1, ATP5MG, SNX1, EPB41L3, ITLN1, DPT, NIBAN1, PCYOX1, PPP2R1A, APMAP, IST1, PSMD11, ASS1, GYG2, PRKG1, RPL5, GSTM3, ACTN4, DPP7, HDDC2, S100A4, ANPEP, RNH1, F10, CACNA2D1, XRCC5, AAMDC, LGALS1, CLEC3B, PSMD3, NNT, AZU1, ALDH7A1, TUBB2A, CPM, SERPINH1, STXBP1, ZYX, PRKDC, SELENBP1, ERP44, OXCT1, GCHFR, FBP1, TOR1AIP1, NAGK, SDHB, USP9X, HUWE1, HRG, FGA, CTSB, SAA4, ITGB1, NDUFS1, NAXE, SND1, PSME2, OSBP, AOC3, FGG, ABHD10, COL15A1, GANAB, IVD, SOD2, MAVS, HSPH1, PPP1CB, VPS4B, HK1, TMOD3, GET3, PA2G4, LGALS3BP, RPS10, CYBRD1, MYADM, PDCD6IP, PPM1A, SACM1L, ALB, HSPG2, KARS1, CD163, NID1, ATP5F1B, EPB41L2, MAN2C1, MYL12A, HSPA12B, PDLIM3, ACSL3, RO60, ATP5MF, F2, CLIC1, FH, TMOD1, C1S, COASY, ACOT9, PCOLCE, SERPINF2, CKM, RAB6A, UBA2, HACL2, PCNP, PCBD1, RAP1A, LAMB2, UQCRH, CLTC, CCT7, BASP1, ARIH1, ATP5PB, TAGLN, PGLYRP2, SNRPD3, ALDH6A1, BCAM, NDUFB10, MFGE8, GAA, PGK1, CFL2, USO1, CDC42, SCCPDH, ALDOA, PDHB, TPT1, RPL22, TMX1, KPNB1, ETFDH, COL1A1, THEM6, PALM, VSIG4, CD209, LUM, UQCRC1, CCT6A, SCARB2, RPL13A, C1R, NSF, CD44, ADH5, GPD1, GFPT1, VPS13C, ACO1, RANBP1, MARCKSL1, MPZ, SH3BGRL3, CHMP4B, DDOST, SYNM, ACSS3, HCLS1, OTUB1, DCXR, ITGA5, PRDX4, CLTA, DNM2, NDUFS4, SNTB2, PFKL, MYDGF, FERMT2, RRAGA, GLOD4, YBX1, APOC3, C6, FN3K, ALDH5A1, LAMA5, YWHAE, SEPTIN8, GNB1, RECQL, DCTN1, VPS26A, MAT2A, PDHX, DPYSL3, FUCA1, ENTPD1, ASAH1, COMT, SUCLG1, PSMD14, GRHPR, OAT, REXO2, RAB11B, CAPN2, PFN1, C1QB, HSPD1, AP2M1, HNRNPA3, ERO1A, GNAS, SNX3, STIP1, APOB, RRAS, SEPTIN9, MAOA, RPL32, CSRP2, SOD3, NDUFV1, AZGP1, CSPG4, IGFALS, PC, ADD3, DYNC1I2, PTGIS, ALDH9A1, NAP1L1, TPD52L2, IPO7, PSMA3, EIF4G2, CRP, PLIN2, ATP6V1A, MAPT, HINT1, PHB1, NIF3L1, RPL13, IMPDH2, EML4, COX7A2, IARS1, GPX4, ADRM1, ST13, UBE2M, B2M, PSMD6, DBNL, ASPH, CYCS, USP5, TPSAB1, NAA15, YWHAG, STAT5B, ANXA2, STXBP3, RPL15, TALDO1, ARF1, TMED2, NDUFA12, SNX5, HPRT1, COL18A1, PSMD1, KTN1, RIDA, SLC25A6, TMED7, COMMD3, GCLC, TSN, PARK7, SAMHD1, ALPL, AMBP, GIMAP4, ILF3, DCLK1, PCK1, STRAP, PAFAH1B2, HSDL2, EIF2S3, CAP1, MMAB, RSU1, HLA-DRB1, RARS1, ORM1, ETF1, MME, ALDOC, USP14, POR, EIF3A, RAB13, DLD, NHERF1, CALR, MYH9, RPS9, LAMTOR3, ARF4, STAB1, TPM2, AGRN, WDR1, FOLR2, TNPO1, ENG, FAH, SERPINA3, ACTR2, PACSIN2, AK2, MPO, TNS1, ATL3, CORO1A, PON1, VPS29, HSPA5, FBLN2, MEST, HEXB, TPI1, AHSG, SCP2, EPHX1, IDH3G, SPTBN1, EIF4A1, FKBP1A, RPL18, VCP, CPNE3, S100A13, CTNNB1, DDX39B, ISOC1, GNA13, PCMT1, HBB, PABPC1, PSMB4, AFG3L2, COL6A1, RPL35, CRIP1, PLIN4, CS, SET, SCPEP1, NT5E, CCT2, PPT1, C9, RAB1A, PICALM, PFKP, DGLUCY, PURA, ABI3BP, BST1, FKBP5, TWF2, IGLL1, HNRNPDL, CES2, LANCL2, MAP1B, RPL8, SPTAN1, LRP1, PTPRC, PECAM1, CKB, DAB2, HK2, MYL4, MYBPC3, ATP2B4, CILP, PLS3, USP15, LRRFIP1, PALM2AKAP2, CFH, RPS15A, LIMS1, XPNPEP1, FSCN1, ATP1A3, GSTK1, GATD3, UGGT1, PIR, SH3KBP1, HNRNPAB, PCBP2, CTSH, CTBP1, CES1, TXNRD2, DMD, HSPB1, MMUT, GPX3, SERPINA5, ENO3, PCBP1, NRP1, RAD23A, ANXA3, UROD, HNRNPR, PSMD2, OXSR1, APPL1, SERPINC1, MTPN, BPHL, PITPNB, EIF2A, ATP2A2, CRKL, COPA, AHNAK, GNAQ, RHOG, MTAP, PLPBP, MYL3, XRCC6, RPL27, ACOX1, IDH3A, PLEC, C5, SPARCL1, GLUL, HNMT, ITGAV, NAP1L4, UBXN4, STX7, NDUFA8, TAP1, BLVRB, NANS, RAB9A, CYB5R1, ERAP1, GDI1, REEP5, TMPO, DDAH1, ARPC4, CRYM, INF2, GC, RPL7, BAG3, LTF, G6PD, KIF5B, NDUFB9, NME2, FABP3, CCT3, PLIN3, KGD4, PKM, CAVIN2, NIT2, EEF2, TXNL1, DPYD, GSN, H1-10, TTLL12, EPN1, SORBS2, GPD2, CALM1, FABP4, C1QA, FABP5, COPS6, CPNE1, CLIC2, TNFAIP2, TIMP1, LMNB2, SLC25A4, TBC1D9B, COPS8, HNRNPK, RPL10A, PTPN6, RNASET2, RDH5, GAPDH, GPLD1, GNPDA1, PGM2, ITGA1, EIF3F, TUFM, CSRP1, TGFBI, NME1, MCAM, TUBB, CARS1, KRT1, AK1, HSPA9, GNB4, DUT, HIBCH, S100A10, HDHD2, MSN, NPTN, PGRMC1, RPL30, NES, F12, ACSL1, NDRG2, VPS26C, CTNNA1, MVP, AKAP12, MPI, COL6A3, TMED10, PRMT5, GPS1, NUTF2, DLAT, STX11, SUN2, GPD1L, SNTB1, CALU, EPB41L1, LNPEP, NAPA, TGFB1I1, EPHX2, CALB2, CANX, HSPB6, EIF2S1, PPA1, DCTN4, FHL1, G3BP1, PAFAH1B1, COX4I1, SLC3A2, DYNC1LI2, KRT8, NT5C, PRDX6, HMGB1, AIDA, THBS4, CAPZA1, EEF1D, RTN4, RCN3, FECH, FAM114A1, SERPINA7, MYH10, RPS16, ACAD9, CAVIN3, EEF1A2, RPN1, IDH3B, LYZ, HM13, PCCA, APOA4, HARS1, CAV1, CKAP4, CCT4, PPIA, HSPE1, PSMD5, UCHL1, BDH2, RAP1B, BCAT2, GNAI3, NEK7, NDUFS8, GPT, CAMK2D, TBC1D4, ME1, UBA7, LYPLAL1, RPS18, PSMB1, RPS27, MGLL, LGALS3, STAT6, SORBS1, PFDN5, KYAT3, FLII, LILRB5, KNG1, RPL35A, COXFA4, NAXD, GLYAT, PRKAR1A, APEH, PSMC5, CTSC, CPB2, ALAD, SLC25A10, NENF, BZW1, XPO1, VAT1, SLC25A11, GYS1, KCTD12, SLC4A1, BPGM, SFXN3, PLTP, HADHB, EIF3E, CDK5RAP3, HBD, CYC1, TPM3, FTH1, RPS23, BPNT1, NQO1, RPS8, GCDH, SGCD, TXNDC17, NFU1, CAP2, SEC24C, COPS4, IQGAP2, TMT1A, SERPINA1, SBDS, EIF4A3, A1BG, UPF1, PRKACA, CSE1L, PYGM, L3HYPDH, C8B, LAP3, NUCB2, HP, UQCRC2, COPB2, S100A1, ERP29, CA3, RCN1, PPP1R12A, APOE, LMAN1, GNB2, HDHD5, ALDH4A1, GSTT1, TXNDC12, HNRNPH1, IARS2, S100A11, TPP1, PPP6C, SEPTIN7, RPL24, UGP2, TRAP1, C4BPA, PFN2, ECHS1, DCTN2, MTHFD1, CDH13, PRKAR2B, FDPS, CSRP3, EIF4B, RPN2, BCAP31, PLD3, NUCLEOLIN, RTCB, TMSB4X, RPS3, SOD1, SNCG, PLCD1, AKR1A1, GLIPR2, ABCE1, FLOT1, RPS4X, GSTP1, COL4A2, SSB, AFM, NPC2, CYFIP1, PDGFRB, PSME1, GSTM1, YWHAQ, OPLAH, RPS6, PGAM2, SSR4, ILK, LSM2, C7, PLIN1, AP1G1, EPRS1, COPE, DLST, ABLIM1, PSMD7, EIF5, NDUFA13, GFUS, HSD17B10, CD5L, LMOD1, CNN2, PLAA, SEC22B, RPS14, PRDX3, RPL7A, SURF4, GMPPA, CFHR3, SLC2A4, VIM, ESD, RPS19, PMPCB, CAT, RAP1GDS1, GYG1, TXNDC5, S100B, SSBP1, ACADM, AP2A1, NARS1, LSS, IMPA1, AARS1, SPARC, LTA4H, TUBA4A, FGB, ECH1, ALDH1A1, APRT, PSMC4, CCDC47, HNRNPD, SRM, STOML2, TLN2, CZIB, NDRG1, NIPSNAP3A, CYB5A, ANO6, STX12, OGDH, SEPTIN10, PTPN11, COQ8A, PTBP1, EIF3I, CSAD, CST3, CNP, ABHD5, YWHAB, RPS7, TPPP3, TXN, RBP4, SEC23A, ARSA, COQ5, MDH1, PSMC3, ARHGDIB, TNXB, EIF3L, CFHR1, PNP, HSD17B12, TUBB6, AHCYL2, AKR7A2, VASP, PTPRF, SH3GLB1, SRP72, COPS3, RPL28, CFB, NUCB1, MGST1, MGST3, GRN, LAMA4, RPS3A, NUDC, RPL11, FN3KRP, FAM120A, SAR1A, HPR, IDH1, GSTO1, EHD1, SERPINB6, NIBAN2, ANXA7, CISD1, ASPN, APOOL, COL12A1, VPS35, ADSS2, PCK2, LRG1, GPI, BTD, CP, SRPRB, ATP5F1C, PSMA1, HSPA2, TBCD, YWHAH, HDGF, PI16, ACAD8, ERLIN2, RBBP4, RPS24, ABCA8, MAPK3, HNRNPM, MDH2, DHX9, F13A1, RPL19, PPP5C, PON2, ANP32B, ITGA7, CD34, NDUFA10, PRDX5, CAPN1, ATG3, HSPA1B, DYNLL2, PTMS, DNPEP, EIF3K, PGAM1, RACK1, UBA1, RAC1, DDX1, PSMA7, PEA15, POSTN, ACTBL2, UAP1, RPL3, VTN, PDIA3, VAPA, CNOT12, RPL23A, ATP1A1, PRKCD, LBP, RPS25, PREP, TMOD2, ALDH1L1, CAPNS1, MYL2, CLUH, LETM1, LDB3, RPS12, PHB2, HYI, EIF3C, AGL, GPAM, SNX6, RPS20, HYOU1, C8G, HAGH, RPL14, SH3GL1, NDUFB3, EEA1, PHLDB1, CNN1, PCYT2, ALOX15, RPLP2, ADIPOQ, LAMB1, RPS5, ATXN10, GNPDA2, IGF2R, ARL6IP5, APOH, RAB5B, EIF6, CAVIN1, THBS1, EIF4G1, CMA1, LCP1, PSMD13, CKMT1A, HNRNPH3, SLC25A12, TUBB3, VCL, RAB31, ARHGAP18, ATP6V1B2, HIBADH, NDUFA9, CAND1, CFL1, RPL4, ACAA2, STOM, ANXA6, PHGDH, COL1A2, FKBP2, FARSA, PYGB, PSMB3, MSRB2, HBG1, ANP32A, CAPZA2, RPL6, PTGES3, TF, MRC2, RBMX, CYB5R3, CD36, PTGR1, ANXA4, F11R, MYOF, UBQLN2, CSDE1, RAB21, CNDP2, PRDX1, ITIH3, ACTA1, HNRNPU, IPO5, AGT, LONP1, ACTR3, SYPL1, ACTN1, RTCA, MLEC, CFD, PSMA2, TINAGL1, PPIB, ARRB1, TGOLN2, UBE2L3, CLU, DDT, STEAP4, FASN, ADD1, ARCN1, AKR1B1, FLNB, STX4, EFEMP1, CRYZ, PTMA, COPG1, HIP1, TPM4, TBCA, CD47, CORO1B, AIFM2, TLN1, HEXA, PFKM, ANXA11, CDC37, TOMM70, PDIA4, GBE1, PDLIM7, NPEPPS, HINT2, FNTA, SCAMP3, YARS1, DUSP3, AHSA1, RPS2, LMCD1, GNAI1, NDUFS2, DBT, TECR, OSTF1, SERPINB1, GLB1, RPL18A, SUB1, TRIM28, ROCK2, PSMA4, SDHA, OGN, CD9, WARS1, PODN, CAPG, RPLP0, GCN1, PSMB8, FKBP4, MOB1A, AHCY, FAU, AK4, CTSD, ACSL4, PEBP1, PSMB5, PGD, DDX6, PPM1B, RFTN1, ACTG1, PSMD12, SKIC8, NIT1, GDI2, SLC25A1, IMMT, TCP1, ICAM1, DNAJA1, LAMP1, VCAN, ALDH16A1, BCKDHA, NNMT, MCTS1, FARSB, CNN3, ARHGDIA, NDUFS6, MYH7, LRRC47, MYH11, APOC1, KLC1, AP2B1, FMOD, APOA2, MYH14, LASP1, ITIH1, PDLIM5, ECI2, EIF3B, H1-3, CAPZB, TNNI3, NDUFS3, KRT19, RAB3GAP2, SLK, IGFBP4, CRK, MRC1, C4B, HEBP1, VAMP3, C2, TNNT2, SUOX, PPP1R12C, HSP90AA1, ACO2, DDAH2, PPA2, IAH1, CLTB, HNRNPC, CKMT2, TM7SF2, ATP6V1E1, ATRN, VDAC2, RPL10, RDX, ECI1, CPPED1, GOT1, AOX1, SAMM50, PPP1R7, NUDT5, JCHAIN, FBLIM1, CORO1C, PSMD4, ANKFY1, RAB10, ALDH3A2, C3, MYL9, DDB1, CAST, C8A, CPN1, PARVA, LMAN2, SWAP70, COL14A1, PLA2G2A, RUVBL2, SERPIND1, DHRS4, DCN, SPTLC1, PFDN2, MAP4, FAHD2A, DNAJC8, RETSAT, ENDOD1, EIF5A, ISYNA1, ALDH1L2, EEF1G, AIFM1, DAG1, HSP90AB1, COX5A, HACD3, VARS1, TMEM43, RAB23, CNPY2, SUSD2, FERMT3, CCT5, SHMT1, KPNA4, UFD1, RAB5C, AP1B1, PLG, HADHA, IGLL5, DDX17, PRELP, MAP2K1, APEX1, ACSF2, APOA1, IFI16, NEXN, TRIM25, S100A9, CHP1, DSTN, LMNA, EMILIN1, HADH, TKT, HSD17B4, LARS1, MYO1C, COL6A2, PSMC6, GATM, NIPSNAP3B, CRYL1, MAPK14, OLA1, TES, MT2A, POFUT1, PDHA1, SPAG9, PRPSAP1, ANXA1, RPSA, AGFG1, ATP1B1, GOT2, CYGB, ARPC1B, IDH2, LPP, METAP2, CD59, PEPD, HDLBP, KRT2, PROS1, SERPING1, NDUFV2, EHD4, LDHA, ACY1, MCCC2, TOLLIP, PANK4, PTX3, ORM2, PCCB, P4HB, RAB1B, GUSB, UGDH, YWHAZ, DFFA, ATP5PD, AIMP1, PLVAP, DDX3X, AP2A2, ATP5F1D, AKR1C3, RAD23B, OPA1, TATDN1, PMPCA, GSR, AASS, PDCD4, RPL31, HSPA4, GLUD1

Column: srep43787-s3.xls-Regulated_Protein_Summary-Gene
Caption: Supplementary Dataset 3
Genes (165): CLEC3B, EEF2, MYH7, A2M, ACLY, ARCN1, AK1, TAGLN2, AKR1C2, DDOST, IDH2, TF, LAP3, ACSL1, CKMT2, AHNAK, C4BPA, PROS1, PC, F2, MFGE8, SERPINC1, COL12A1, TPM1, TGM2, CA2, CLU, RPL7A, HSPE1, ACO2, APOA1, MRC1, ITIH2, CCT7, ESYT1, ASS1, ARPC4, ALDOA, VIM, LRP1, CALD1, ENO3, COPA, COL6A1, STAT1, LSS, FN1, PRKG1, SLC25A4, MYL3, GOT1, HSPD1, APCS, VSIG4, MYH11, TPSAB1, COL15A1, HPX, ARPC1B, CFH, VDAC2, APOH, MAP4, LBP, GRB2, RPS16, LAMC1, FABP3, DPYSL3, ALB, SLC4A1, LIPE, GLUL, MB, UBA2, SERPINA3, TKT, TGFBI, TUBB3, TNNI3, COL6A3, ATP2A2, PCK1, HBG1, SORBS2, LDB3, DYNC1H1, GIMAP4, AGL, BGN, MYO1C, BASP1, F13A1, DDX3X, PLEC, GSTO1, RPL15, AFM, GPX1, MYL2, TST, MAOA, MYL6, FASN, AZU1, FBLN1, LRG1, OGN, MAOB, ITIH1, PHGDH, FGB, ANXA1, AKR1C3, ACACA, ACACB, CSRP1, APOA4, MARCKS, CP, AP2M1, ALDH6A1, ALDH1L1, PALLD, PRELP, H4C1, HBB, CRP, CLTC, GSN, MYH10, CKB, CA1, POR, LUM, ITLN1, CCT4, PLG, EIF3B, GOT2, BCAT2, AHSG, SLC25A1, CD14, PCK2, SERPINA4, PLIN4, CILP, VARS1, CKM, RPL10A, RPN1, LMNA, HRG, ECHS1, HSPA5, RPL13A, PGLYRP2, PFKM, APOB, PGAM2, APOD, CA3, CS, COL6A2

Column: srep43787-s4.xls-Sheet1-Gene
Caption: Supplementary Dataset 4
Genes (121): ACLY, LUM, APOH, GLUL, GOT2, ECHS1, VDAC2, AKR1C3, COL6A3, TST, MARCKS, PLG, HBB, FGB, CFH, MB, MYH10, LAMC1, TKT, COL6A2, H4C1, MFGE8, GSTO1, RPS16, HSPA5, AHNAK, IDH2, VIM, CS, GRB2, ALDH6A1, SERPINA4, RPL15, LRG1, LBP, SLC4A1, ENO3, AHSG, TGFBI, MAP4, APOA4, AP2M1, PHGDH, TGM2, CA2, TUBB3, HRG, ITIH1, HSPD1, CRP, CD14, VSIG4, GPX1, FABP3, ALB, PCK1, EEF2, APOA1, PFKM, PLEC, CLTC, F2, CKB, SLC25A1, CILP, RPL10A, COL12A1, EIF3B, AZU1, RPL7A, ITIH2, MYH11, TAGLN2, CCT4, SERPINA3, MYL6, MYO1C, ARPC1B, CP, APCS, GOT1, PROS1, CLEC3B, ACACA, ITLN1, A2M, BASP1, CCT7, FN1, PRELP, PCK2, GSN, PGAM2, CLU, BGN, PGLYRP2, TF, ALDH1L1, LAP3, ALDOA, CA1, COPA, FBLN1, ARPC4, HPX, ASS1, APOD, COL6A1, HSPE1, FASN, SERPINC1, MAOB, COL15A1, ANXA1, DYNC1H1, DDX3X, OGN, CSRP1, APOB, AK1, AFM
